Gene lists read by software from the paper's tables and supplementary files (Rummagene). Names were converted to human gene symbols, whatever the organism studied; row order is not kept.

Genes (81): COPB1 DAPK1 DERL1 DHPS DOC2A DYRK2 E2F6 EEF1D ELANE ELF4 ELP3 FGF4 FOS FOXE1 FOXO3 FOXO4 FTL FUT7 GAB1 GAMT GATA1 GCNT1 GJB6 GZMA GZMB HCRTR1 HIRA HMGB1 HTR1F ID3 INHBA KIF1A LAMTOR5 LATS1 LCK LGALS1 LIMA1 LY75 LYN MAP3K11 MBP MDFIC MDM4 MECP2 MED1 MRPL55 MTIF2 NBN NCK2 NCKIPSD NDUFS4 NEK11 NFE2L1 NLRP3 NR1H4 PEX14 PNPLA8 PRDX4 PTEN PTK2B RFX1 RHOT2 RNASEH2A RUVBL1 SMAD4 SMARCA5 SNAI2 SP1 STC1 SYNRG TAF8 TIA1 TMED4 TONSL TSC1 UBB UBE2K XPC YWHAH ZHX3 ZW10
Column: pone.0123047.s004.xlsx-Table_S3_C5_BP_trt_5_-_trt_0-Unnamed_203
Caption: Romer Biological Process gene set analysis comparing 5 mg/kg morphine (trt5) to control (trt0).(XLSX)  Click here for additional data file

Genes (78): CAVIN1 COPB2 DAPK2 DERL2 DIABLO DPYSL2 E2F1 EEF1E1 ELK1 ELK3 ELP4 FGF5 FOXG1 FOXN3 FOXO4 FOXP3 FUT8 FXN GABBR1 GATA2 GATM GCNT3 GJC1 GZMB HACD3 HCRTR2 HDAC1 HLF HTR2A ID4 INS KIF1B LAMTOR5 LATS2 LGALS1 LGALS12 LMO4 LYVE1 MAFA MAP3K12 MDM2 MED1 MED12 MFN2 MPZ MRPS24 MTIF3 NCAPH NCSTN NDUFV2 NEFL NEK4 NFKB1 NMUR1 NR1I2 PICALM PLPP1 PRKAA1 RGS1 RPA1 RPAIN SCGB1A1 SMARCAL1 SMARCC2 SNW1 SPI1 TAC1 TAF3 TBX5 TIAL1 TMEM101 TOPORS TTK UBE2A UBE2L3 XRCC2 YWHAZ ZMYND11
Column: pone.0123047.s004.xlsx-Table_S3_C5_BP_trt_5_-_trt_0-Unnamed_204
Caption: Romer Biological Process gene set analysis comparing 5 mg/kg morphine (trt5) to control (trt0).(XLSX)  Click here for additional data file

Genes (79): COPE DAPK3 DNAJA2 DNM1 DPYSL3 EEF1E1 EFS EID1 ELK3 EMP3 ENG FGF6 FOXL2 FOXP3 FPR2 FST FUT9 GABBR2 GALR2 GATA3 GBGT1 GCNT4 GLRA1 HDAC1 HDAC3 HMGA1 HMGB2 HOMER1 HTR2C IFNK IRF8 KIF23 LAMTOR5 LAX1 LGALS12 LRRC4C LTA LYZ MAP2K1 MAP3K13 MDM4 MED12 MED13 MNT MRPS7 MTNR1B MTRF1 NDC80 NEK6 NELL1 NF1 NFRKB NMUR2 NR2F2 PICK1 PPARA PRKAA2 PXN REL RPA2 RPGR RSAD2 SEMG1 SMARCB1 SMARCE1 SNX6 SPN TAMM41 TARBP2 TCF3 TLR2 TMEM9B TP53 TTN UBE2B UBE2N XRCC3 ZBTB16 ZNF136
Column: pone.0123047.s004.xlsx-Table_S3_C5_BP_trt_5_-_trt_0-Unnamed_205
Caption: Romer Biological Process gene set analysis comparing 5 mg/kg morphine (trt5) to control (trt0).(XLSX)  Click here for additional data file

Genes (78): COPG2 DAXX DOCK1 DPF1 DPYSL4 EGF EI24 EID2 ELL3 ENO1 FGF7 FOXN1 FST FUBP1 FYB1 GABRA1 GADD45A GATA4 GCGR GCH1 GGCX GLRB HDAC1 HDAC3 HDAC4 HMGA2 HNF1A HOMER2 HTR3A IGSF1 ITGB2 KIF25 LCK LSR LTA MADD MAP3K2 MAPK1 MECP2 MED13 MED14 MST1R MTIF2 MYCBPAP NACA NDE1 NEURL1 NF2 NFKBIE NFX1 NLRC4 NOD2 NR5A1 PML PPARD PRKACB RAD51 RELA RPA3 RPL11 S1PR4 SERPINA5 SMARCC1 SNAI2 SOCS1 SQSTM1 TAP2 TCF4 TFR2 TNFAIP3 TNFRSF25 TPR TUBG1 UBE2C UBE2V2 XRCC4 ZNF148 ZNF675
Column: pone.0123047.s004.xlsx-Table_S3_C5_BP_trt_5_-_trt_0-Unnamed_206
Caption: Romer Biological Process gene set analysis comparing 5 mg/kg morphine (trt5) to control (trt0).(XLSX)  Click here for additional data file

Genes (77): COPZ1 CRIPTO DAZ1 DOP1A DPF2 DPYSL5 EGFR EIF2AK1 EIF2B1 ELP1 ELP2 ENPP7 FGFBP1 FOXO3 FURIN GABPB2 GABRA2 GAD1 GADD45B GATA6 GCH1 GCHFR GLRX2 GNAO1 HDAC3 HDAC5 HIP1 HMGB1 HNF1B HOMER3 HTR3B JAG2 KIF2C LDLRAP1 LST1 MADD MAGED1 MAP2K1 MAP3K3 MAPK14 MED1 MED14 MED17 MTIF3 MXD4 MYO15A NANP NEK11 NEUROD2 NFKBIL1 NIM1K NLRC4 NLRP2 NOP58 NSDHL PPARGC1A PRKAG1 RANBP9 REN RPA4 RTP3 SECTM1 SFRP4 SMARCC2 SNW1 SOD1 STUB1 TGFB1 THY1 TNFRSF10B TNFRSF8 TRAK1 TUBGCP2 UBE2D1 UBE3A XRCC6 ZNF157
Column: pone.0123047.s004.xlsx-Table_S3_C5_BP_trt_5_-_trt_0-Unnamed_207
Caption: Romer Biological Process gene set analysis comparing 5 mg/kg morphine (trt5) to control (trt0).(XLSX)  Click here for additional data file

Genes (77): ATP23 CEP43 CORO1C DAZL DOP1B DRD2 DYRK1B EIF2AK2 EIF2AK3 EIF2B2 ELP3 EP300 EPC1 FOXO4 GABPB2 GABRA3 GADD45G GAL3ST1 GATA1 GATAD2A GCHFR GCK GLYCTK GNAS HDAC7 HIP1 HIPK3 HNF4A HRH1 HTR6 IKBKB KAT6A KIF3A LPAR2 LY6H MAGED1 MALT1 MAP3K6 MAPK1 ME1 MED12 MED16 MED20 MTRF1 MXI1 MYO1A NDST1 NEK2 NEUROG1 NIN NLRP12 NLRP3 NPC1 NSMAF PPIH PPT1 PRKCB REPS2 RGS3 RPAIN RTP4 SEMA3C SHH SMARCD1 SNX6 SPI1 SUPT4H1 TFAP2B TIMM17A TMPRSS3 TNFRSF1A TNFRSF9 TRAM1 TUBGCP5 UBE2D2 UBE4A ZNF174
Column: pone.0123047.s004.xlsx-Table_S3_C5_BP_trt_5_-_trt_0-Unnamed_208
Caption: Romer Biological Process gene set analysis comparing 5 mg/kg morphine (trt5) to control (trt0).(XLSX)  Click here for additional data file

Genes (77): COX17 DCC DRP2 DUSP16 DYRK2 EIF2AK3 EIF2B3 ELMO1 ELP4 EPAS1 ERC1 FOXP2 GABRA4 GALNT1 GAP43 GATA1 GATA2 GCK GCLC GMFB GNAT1 HDAC9 HIPK3 HMGB1 HMGB2 HNF4G HRH2 HTR7 IKZF3 KAT8 KIF3B LTB4R2 LYVE1 MALT1 MAP3K10 MAP3K20 MAP3K8 MAPK14 MED13 MED17 MED21 MPO MYC MYO3A NACA NDUFA13 NEK6 NEUROG3 NLGN1 NMI NMUR1 NPC2 NR4A3 OCRL PPP2R1A PRDX6 PRKCD RGS4 RIMS1 RUVBL2 SCAMP1 SEMA4D SLC22A16 SMARCD2 SOCS1 SRSF10 SUPT5H TGFB1 TIMM17B TNFSF10 TPP1 TRIP6 TUBGCP6 UBE2D3 UBE4B VEGFD ZNF177
Column: pone.0123047.s004.xlsx-Table_S3_C5_BP_trt_5_-_trt_0-Unnamed_209
Caption: Romer Biological Process gene set analysis comparing 5 mg/kg morphine (trt5) to control (trt0).(XLSX)  Click here for additional data file

Genes (77): COX18 DDX11 DSCAM DYNC1I1 EBI3 EIF2B4 EIF4A3 ENG EPC1 EPGN ERCC1 FLT1 FRZB GABRB2 GALNT2 GATA3 GATA4 GCLC GCLM GCM1 GMFG GNB3 HIP1 HMGB1 HNF1A HNRNPAB HRH3 HRK IAPP IFNL1 KIF4A KIR2DL1 LZTR1 MADD MAP3K10 MAP3K5 MAP3K9 MBL2 MED14 MED20 MED23 MPST MYO16 MYO6 NDST1 NECAB3 NF1 NLRC4 NMUR2 NOD1 NOLC1 NPM1 NUAK2 OXSM PRG3 PRKCE PRLR RHOA RPS14 S100A11 SCAMP2 SEMA7A SMAD3 SMARCD3 SOD1 SRSF12 TAF8 THRAP3 TIMM23 TNFSF12 TP63 TRNT1 TRPV4 UBE2E1 UBR3 UXT ZNF189
Column: pone.0123047.s004.xlsx-Table_S3_C5_BP_trt_5_-_trt_0-Unnamed_210
Caption: Romer Biological Process gene set analysis comparing 5 mg/kg morphine (trt5) to control (trt0).(XLSX)  Click here for additional data file

Genes (75): CPLX1 DEDD DSCAML1 ECM1 EDNRA EIF2B5 EIF4G2 ENO1 ERC1 ERCC4 FLT3 FSHR GABRE GALNT6 GATA4 GATA6 GCLM GCNT1 GFI1 GPAA1 GPR143 HIPK3 HNF1B HNRNPF HRK HSP90B1 HTR1A IFNA2 IL4 KIF5A KIR2DL3 MAB21L1 MALT1 MAP3K5 MAP4K1 MAPK1 MDK MED17 MED21 MED26 MSRA MYO7A NAMPT NDUFA13 NF2 NLRP12 NOD2 NOSIP NOTCH2 NRBP1 OXSR1 PCYT1B PRKCG PRPF31 PSAP RHOC RPS3A SCAMP3 SET SFTPD SMARCB1 SMARCE1 SPI1 STAT3 TBX5 TIMM44 TLR1 TNFSF14 TPD52L1 TRPC4AP UBE2G1 UBR5 USH1C VIL1 ZNF202
Column: pone.0123047.s004.xlsx-Table_S3_C5_BP_trt_5_-_trt_0-Unnamed_211
Caption: Romer Biological Process gene set analysis comparing 5 mg/kg morphine (trt5) to control (trt0).(XLSX)  Click here for additional data file

Genes (78): CPLX2 DEDD2 DSP ECT2 EEA1 EIF4G2 ELANE ENPP7 ERCC1 ERCC5 ERN1 FLT3LG FST GABRG2 GALNT7 GATA6 GATAD2A GCM2 GCNT2 GFI1B GGCX GPR176 GRK1 HMGB1 HNF4A HOXC5 HSP90B1 HSPA1B HTR1B IFNA7 ILF2 KIF5B KIRREL3 MAP1S MAP2K3 MAP4K2 MAPK1 MAPK8 MED20 MED23 MED27 MEFV MT1X MYO9A NAP1L1 NECAB3 NHLH1 NLRP2 NOD1 NOS2 NPM1 NUDT4 P2RY11 PAK1 PCYT2 PRKCH PTCH2 PTEN RHOH RSF1 SCG5 SETMAR SKAP1 SMCP SNAI2 SRSF10 SUDS3 TCF3 TLK1 TLR3 TNFSF8 TRADD TRPS1 UBE2G2 UFD1 USH1G WASF1 ZBTB18
Column: pone.0123047.s004.xlsx-Table_S3_C5_BP_trt_5_-_trt_0-Unnamed_212
Caption: Romer Biological Process gene set analysis comparing 5 mg/kg morphine (trt5) to control (trt0).(XLSX)  Click here for additional data file

Genes (76): ADGRV1 CPNE1 DEFB103A DSPP EDA2R EIF5A ELK3 EP300 ERCC2 EREG ESR2 FLT4 GAA GABRR1 GATAD2A GCLC GCNT3 GDNF GHRL GLI1 HASPIN HNF4G HOXC6 HPS4 HSPA1B HSPA9 HTR1D IK ILF3 KIF5C KRT1 MAP3K10 MAP4K3 MAP7 MAPK8 MCL1 MED21 MED24 MED6 MGLL MTF1 NCK1 NDC1 NDP NFE2L1 NHLH2 NLRP3 NOX4 NPM2 NUP107 OGT PAK1 PAK2 PDE3A PRKCI PTGDS PTK2B RICTOR SCAF11 SEC22A SETX SLA2 SNF8 SOD1 SRSF12 SUMO1 TCF4 TLR4 TOP2A TRAF3IP2 TSPO UBE2H UGT1A1 USH2A WASF2 ZNF24
Column: pone.0123047.s004.xlsx-Table_S3_C5_BP_trt_5_-_trt_0-Unnamed_213
Caption: Romer Biological Process gene set analysis comparing 5 mg/kg morphine (trt5) to control (trt0).(XLSX)  Click here for additional data file

Genes (77): CAVIN1 CPNE3 CRIPTO DERL2 DTX1 EDN1 ELMO1 EMP3 EP300 EPAS1 ERCC3 ERN1 F2 FOSL1 GALR1 GATA4 GCM1 GCNT1 GCNT4 GGCX GHSR GLI2 GPX1 GSK3B HNRNPAB HOXD13 HRK HSPA9 HSPB1 HTR1E IL11 ING2 KIFAP3 LAT MAP3K11 MAP4K4 MAPT MCL1 MED23 MED26 MED7 MIA3 MIF NCK2 NDUFB9 NINJ1 NLRP12 NMUR1 NUMA1 NUP133 OR2H2 PABPC4 PAK2 PDPK1 PDSS1 PRKCZ PTGES RIPK1 SCO1 SEC22B SMARCAD1 SNW1 SOCS5 SOX15 STAT3 SUPT4H1 TESMIN TLR6 TMSB4Y TP53 TRAF5 UBE2I UGT2B4 UHMK1 WASF3 XCL1 ZNF254
Column: pone.0123047.s004.xlsx-Table_S3_C5_BP_trt_5_-_trt_0-Unnamed_214
Caption: Romer Biological Process gene set analysis comparing 5 mg/kg morphine (trt5) to control (trt0).(XLSX)  Click here for additional data file

Genes (76): CPNE6 DHPS DVL1 EEF1D ENO1 ENSA EPC1 ERC1 ERCC4 ERN2 F2R FOXO4 GALR2 GATA6 GCNT3 GEMIN2 GFI1 GHRL GLIS1 GLRX2 GRHPR GTPBP4 HOXC5 HSBP1 HSP90B1 HSPB1 HSPD1 HTR1F IL15 ING4 KISS1 LAT2 MAP3K13 MAP4K5 MARK2 MED26 MED27 MEIS2 MIF MMRN1 MOAP1 MVP NDN NF1 NINJ2 NMUR2 NUP160 NUSAP1 ORM1 PAIP1 PARD3 PDSS2 PGK1 PRKD1 PTGES3 PXN RIPK2 SCUBE1 SEC22C SMARCAL1 SOD2 SOX30 SP2 SUDS3 SUPT5H TFAP2B TLR7 TNF TP53BP2 TRAF6 UBE2K UHRF2 VANGL2 WASL XCR1 ZNF281
Column: pone.0123047.s004.xlsx-Table_S3_C5_BP_trt_5_-_trt_0-Unnamed_215
Caption: Romer Biological Process gene set analysis comparing 5 mg/kg morphine (trt5) to control (trt0).(XLSX)  Click here for additional data file

Genes (77): CRTAM DIABLO DVL2 EEF1E1 ENPP7 EPN1 ERC1 ERCC2 ERCC6 ETS1 F2RL3 FOXP3 GALR3 GCM2 GCNT4 GEMIN4 GFI1B GHSR GLIS2 GML GRIA1 GYPC HOXC6 HSF4 HSPA1B HSPD1 HTATIP2 HTR2A IL17A INHBA KLHL20 LAX1 MAP3K2 MAPK12 MAS1 MED27 MED30 MEN1 MOAP1 MPO NAT8 NDUFS4 NF1 NKX2-2 NLGN1 NOD2 NQO1 NUP205 ORM2 PA2G4 PAIP2 PDCD4 PEMT PGK2 PRKD3 PTGS1 RAD51 RPL17 SCUBE3 SEC23IP SMARCB1 SOX12 SPA17 SPINK5 SUMO1 TBX2 TGFB1 TLR8 TNFSF14 TP63 TRAF7 UBE2L3 UPF2 VCP WIPF1 ZNF345 ZNF675
Column: pone.0123047.s004.xlsx-Table_S3_C5_BP_trt_5_-_trt_0-Unnamed_216
Caption: Romer Biological Process gene set analysis comparing 5 mg/kg morphine (trt5) to control (trt0).(XLSX)  Click here for additional data file

Genes (74): CRYAA DNAJA2 DVL3 EGF EPC1 ERCC1 ERCC3 EREG ERGIC1 FABP3 FADD FRK GAP43 GDF10 GEMIN5 GGCX GHRL GLA GLIS3 GLP1R GMPR GRIA2 HAT1 HOXD13 HSPA9 HTATIP2 HTR2B HTT IL17B IRF2 KPNA2 LCK MAP3K4 MAPK15 MBNL1 MED4 MED6 MPO MRTFB MTCH1 NCOA6 NF1 NFATC3 NLGN1 NMUR1 NOP58 NR5A1 NUP214 P2RY11 PAFAH1B1 PAIP2B PEX7 PICK1 PRKG1 RANBP9 RARRES2 RPS6KA2 SEC62 SMC1A SOX18 SPAG1 ST6GAL1 SUPT4H1 TBX3 THRAP3 TLR9 TNPO1 TP73 TRAT1 UBE2N USP33 VPS45 YKT6 ZNF350
Column: pone.0123047.s004.xlsx-Table_S3_C5_BP_trt_5_-_trt_0-Unnamed_217
Caption: Romer Biological Process gene set analysis comparing 5 mg/kg morphine (trt5) to control (trt0).(XLSX)  Click here for additional data file

Genes (74): CRYAB DPF1 DYRK1A EGFR ERC1 ERCC2 ERCC5 ERF ERGIC2 FABP6 FAF1 FSCN1 GATB GCG GDF11 GEMIN6 GHSR GLCE GLRA1 GLRX2 GMEB2 GNA12 GRIK1 HCK HSBP1 HSPB1 HTATSF1 HTR4 HTT IAPP IL17C IRF4 KPTN LCP2 MAP3K5 MAPK3 MCAM MED6 MED7 MLLT6 MTCH1 MX1 NDRG1 NF2 NFATC4 NMUR2 NPC1 NUP98 OAZ1 PAGE1 PAM PGS1 PIF1 PIK3R1 PRKG2 RDH11 REPS2 RPS6KA4 SEC63 SMG6 SOX21 SPAG11B SUPT5H TAPBP TCEAL1 TLR1 TNFRSF1A TOMM20 TPD52L1 TRIM13 UBE2V2 VCP XPO6 ZNF396
Column: pone.0123047.s004.xlsx-Table_S3_C5_BP_trt_5_-_trt_0-Unnamed_218
Caption: Romer Biological Process gene set analysis comparing 5 mg/kg morphine (trt5) to control (trt0).(XLSX)  Click here for additional data file

Genes (75): CSN2 DPF2 DYRK3 EGR1 ERCC1 ERCC3 EREG ERGIC3 ERN2 FABP7 FARP2 FTH1 GCGR GEMIN7 GHR GLI1 GLMN GLRX2 GLYCTK GNAQ GRIK2 GSC2 HCLS1 HSF2 HSPD1 HTR5A IAPP ID1 IER3 IL18 IRF7 KRT19 LDB1 MAP3K6 MAPK4 MED7 MEIS2 MLXIPL MMS19 MX1 MYO18A NDUFA12 NFE2L1 NME1 NNAT NOVA1 NPC2 NUP42 OCA2 PARP4 PFKFB1 PHYH PIK3CB PIM1 PRKX RDH12 RIMS1 RPS6KA5 SELENOS SMUG1 SOX30 SPAG4 TARBP2 TBX2 TCF25 TENT4A TLR3 TNFRSF8 TOMM22 TRADD TRIM38 UBE3A XPO7 XRN2 ZNF423
Column: pone.0123047.s004.xlsx-Table_S3_C5_BP_trt_5_-_trt_0-Unnamed_219
Caption: Romer Biological Process gene set analysis comparing 5 mg/kg morphine (trt5) to control (trt0).(XLSX)  Click here for additional data file

Genes (73): CSPG5 DYRK1B EBP EGR4 ERCC4 ERN1 ERP29 ESR2 FAF1 FASLG FZD3 GDF10 GEMIN8 GHRHR GLI2 GMDS GMFB GNA12 GP1BA GRIK4 GTF2B HDAC10 HSF2BP HTATIP2 HTR6 ID2 IER3 IFI16 IL1B IRF8 KRT20 LIG1 MAP3K7 MAPK6 MEIS2 MEN1 MNAT1 MNX1 MYO18A NAE1 NDUFA6 NFKB1 NME2 NOG NPBWR1 NPM1 NUSAP1 OXER1 PBRM1 PGGT1B PGLYRP1 PI4K2A PIM2 PKMYT1 RETSAT RPS14 S1PR2 SET SLC25A1 SOD1 SP1 SPAG6 TBX3 TCF12 TERF2 TLR4 TNFSF13 TOMM34 TRAF3 TSC1 UBE4A YWHAH ZNF593
Column: pone.0123047.s004.xlsx-Table_S3_C5_BP_trt_5_-_trt_0-Unnamed_220
Caption: Romer Biological Process gene set analysis comparing 5 mg/kg morphine (trt5) to control (trt0).(XLSX)  Click here for additional data file

Genes (73): CTNS DYRK2 ECE2 EHF ERCC5 ERCC6 ERN2 ERP44 ESRRG FCMR FER GAB1 GDF15 GFI1 GHRL GLIS1 GMFG GMPS GNA15 GP9 GRIN2A GTF2E1 HDAC11 HSF4 HTR7 HTT ID3 IFI16 IFI6 IL2 JAZF1 KRT3 LIG3 MAP3K9 MAPK8 MEN1 MNX1 MPZL2 MRTFB NAE1 NAIP NDUFB4 NFRKB NOP2 NPAS1 NPBWR2 NRBP1 OXSM PCBP4 PGLYRP2 PI4KA PIGA PINK1 PKN1 PRP4K RPS3A SCARB1 SCG2 SF1 SLC25A15 SP2 SPAG9 TCEAL1 TCF7 TERF2IP TLR6 TNK2 TONSL TRAIP TSPAN6 UBE4B ZDHHC17 ZFP36
Column: pone.0123047.s004.xlsx-Table_S3_C5_BP_trt_5_-_trt_0-Unnamed_221
Caption: Romer Biological Process gene set analysis comparing 5 mg/kg morphine (trt5) to control (trt0).(XLSX)  Click here for additional data file

Genes (71): CTSA CXCL8 EBI3 EDA EI24 EREG ESPL1 ETF1 EXOC5 FAM3D FGD1 GAS6 GDF5 GFI1B GHSR GLIS2 GNAQ GPAA1 GPR68 GRIN2B GTF2E2 HDAC6 HTATIP2 ID4 IER3 IFI6 IFNA2 IL26 JMJD1C KRT9 LILRB2 MAP4K1 MAPKAPK2 MLLT6 MRPL12 MRPL40 MRTFB NAIP NCR1 NDUFS2 NFX1 NOTCH2 NPAS2 NPFF NUDT4 OPA1 PABPC4 PDS5B PGLYRP3 PI4KB PIGB PKN1 PLCB2 PTK2B RSF1 SCP2 SECTM1 SF3A1 SMAD3 SP4 SPAM1 SPO11 TCF25 TGFB1 TLR7 TOPORS TP53 UBE2N UBR3 UNC13B ZFYVE16
Column: pone.0123047.s004.xlsx-Table_S3_C5_BP_trt_5_-_trt_0-Unnamed_222
Caption: Romer Biological Process gene set analysis comparing 5 mg/kg morphine (trt5) to control (trt0).(XLSX)  Click here for additional data file

Genes (72): CUBN DRC4 ECM1 EFNA5 EIF2B5 ERF ERN1 EZH2 F2 FAS FGD2 GDF9 GJB5 GLI1 GLIS3 GNB3 GPR143 GPX3 GRK1 GTF2F1 HIPK3 HTATSF1 IFI16 IFNA2 IFNB1 IFNK IL3 IRAG2 JMY KMT2A LANCL1 LASP1 MAP4K5 MARK1 MMS19 MSX1 MTF1 NCR1 NDUFA13 NDUFS4 NLRC4 NOX4 NPHP3 NPTN NUP107 OPTN PAH PFDN1 PGLYRP4 PIGA PIGC PKN2 PLCE1 PTK6 SCAF11 SERINC1 SF3A2 SGK2 SMG1 SPANXA1 SPI1 SUMO1 TERF2 TGFB2 TGIF1 TLR8 TP53 TP63 UBE2V1 UBR5 UTP11 ZFYVE9
Column: pone.0123047.s004.xlsx-Table_S3_C5_BP_trt_5_-_trt_0-Unnamed_223
Caption: Romer Biological Process gene set analysis comparing 5 mg/kg morphine (trt5) to control (trt0).(XLSX)  Click here for additional data file

Genes (71): CYTH1 ECT2 EFNB3 EIF5A ERN2 F2R FGD4 FGFBP1 FLNA GCG GEM GLI1 GLI2 GLMN GP1BA GRM1 GRM7 GRM8 GTF2F2 HASPIN HS3ST5 ID4 IFI6 IFNB1 IFT57 IGSF1 IL36G JUNB LATS1 LGR5 LST1 MARK2 MBIP MLLT1 MNAT1 MXD4 MYBPC3 NDUFA13 NDUFS3 NDUFS8 NLRP3 NPM1 NPTN NPTX1 NUP133 PAFAH1B1 PAICS PIGB PIGF PIM2 PKN3 PLA2G2D PMAIP1 PXK SCO1 SERINC2 SF3A3 SH2D3A SMG5 SPATA4 SPIB SUPV3L1 TERF2IP THY1 TIMELESS TLR9 TP73 TPR UFD1 VAPA VWC2
Column: pone.0123047.s004.xlsx-Table_S3_C5_BP_trt_5_-_trt_0-Unnamed_224
Caption: Romer Biological Process gene set analysis comparing 5 mg/kg morphine (trt5) to control (trt0).(XLSX)  Click here for additional data file

Genes (71): CYTH2 EDA2R EGF ELANE ELP1 ESR2 ETS1 FADD FAF1 FGD5 FOS FOSB GFI1B GFRA2 GLI2 GLIS1 GP9 GPX1 GRM2 GSK3B GTF2H1 GUK1 HUWE1 IFNA2 IFT57 IGF1R IL7 JUND LHCGR LTB4R MAP3K20 MARK4 MDFI MNAT1 MNX1 MYBBP1A MYH6 NDUFS3 NEDD4L NF1 NMI NPTX1 NR2C2 NRP1 NUP160 P3H4 PAIP1 PDIA3 PIGC PIGG PIN1 PLA2G2E PLK3 PLPP1 RAF1 SCUBE1 SERINC5 SF3B3 SH2D3C SMG6 SPO11 SQSTM1 SYCP1 TGFB1 TIMP1 TLR7 TNFRSF1A TPP1 TRAK1 UGT1A1 VOPP1
Column: pone.0123047.s004.xlsx-Table_S3_C5_BP_trt_5_-_trt_0-Unnamed_225
Caption: Romer Biological Process gene set analysis comparing 5 mg/kg morphine (trt5) to control (trt0).(XLSX)  Click here for additional data file

Genes (73): CILK1 CYTH3 EDN1 EGFL7 ELF1 ESRRG F2 FAF1 FAM3B FGD6 FOSB FOXC1 FYRD1 GHRH GHRL GLIS3 GLMN GPI GRM3 GSC2 GSS GTF2H4 GTPBP4 GYG2 IFNB1 IGF1R IGFBP3 IKBKB IKZF3 INHA KAT2A LIMA1 LPAR2 LTF MAST1 MDFIC MNT MRPL12 MYC MYH7 NF1 NFKB1 NOD1 NOD2 NPY NR2E1 NUP205 NUP62 PAIP2 PDIA4 PIGF PIGH PKMYT1 PLA2G7 PLK4 PTPA RET SCUBE3 SFSWAP SGMS1 SHC1 SMG7 SPRR2A SRCAP TGIF1 TIPIN TLR8 TNFRSF8 TPPP TRAM1 UGT2B4 VWC2 ZAP70
Column: pone.0123047.s004.xlsx-Table_S3_C5_BP_trt_5_-_trt_0-Unnamed_226
Caption: Romer Biological Process gene set analysis comparing 5 mg/kg morphine (trt5) to control (trt0).(XLSX)  Click here for additional data file

Genes (69): ADGRV1 DDX19B EEF1D EGR2 ELF4 ETF1 FABP3 FAM3D FCMR FGF13 FOSL1 FOXD3 GHRHR GLI1 GMEB2 GNPAT GRM4 GTF2H1 GTF2I GYPC ICMT IFT57 IGFBP3 IKBIP IKZF3 IL4 INHBA KAT6A LIMK1 LPAR3 LY75 MAST2 MNAT1 MNX1 MTF1 MYCN MYH9 NFKB1 NLRC4 NOD2 NQO1 NRCAM NUP214 PAIP2B PEX1 PIGG PIGK PLAGL1 PMVK PPP6R3 PRDX5 RIPK4 SGMS2 SH3BGR SHISA5 SNAP23 SPRR2B SREBF1 TDG TENM1 TIMELESS TLE1 TNFAIP1 TNFSF13 TRERF1 TRIP6 UHRF2 WLS ZNF443
Column: pone.0123047.s004.xlsx-Table_S3_C5_BP_trt_5_-_trt_0-Unnamed_227
Caption: Romer Biological Process gene set analysis comparing 5 mg/kg morphine (trt5) to control (trt0).(XLSX)  Click here for additional data file

Genes (69): ADGRG1 DDX25 EEF1E1 EGR3 ELK1 EZH2 FABP6 FARP2 FCGR1A FGF2 FOSL2 FOXN3 GHRL GLI2 GPX1 GRM5 GRSF1 GTF2H4 GTF3A GYS2 HAT1 IFNL1 IGF1R IKBIP IKBKG ILF2 INHBB KAT6B LLGL1 LPAR4 LY86 MACROH2A1 MATK MOAP1 MSC MXD4 MYF5 MYOC NLRC4 NLRP2 NOX4 NR1I2 NR2E3 NRGN NUP98 OPRM1 PDSS1 PEX10 PIGH PIGO PLK1 PNKP PRF1 PRKD3 ROCK1 SGPL1 SIK1 SKAP2 SNAPIN SREBF2 TEP1 TIMP1 TMSB4Y TNFRSF14 TNK2 TRIM28 TRNT1 UPF2 ZDHHC13
Column: pone.0123047.s004.xlsx-Table_S3_C5_BP_trt_5_-_trt_0-Unnamed_228
Caption: Romer Biological Process gene set analysis comparing 5 mg/kg morphine (trt5) to control (trt0).(XLSX)  Click here for additional data file

Genes (70): ADGRV1 DDX39A EGF EIF2AK3 ELL3 FABP7 FAF1 FAS FCN1 FGFR1 FOXD3 FOXO1 GHSR GLMN GRIK2 GRM7 GSC2 GTF3C2 HAS1 HCK HDAC4 IGFBP3 IKBKG IL12A IL4 ILF3 INSL3 IRAG2 KAT7 LTB4R LYN MACROH2A2 MDM2 MSL3 MTCH1 MYBBP1A MYF6 NAT8 NLRP2 NLRP3 NPY NRL NRP1 NUDT1 NUP42 OSM PDSS2 PEX12 PIGK PIGS PML PPP1R17 PRLR PSG3 ROCK2 SHH SIK2 SLC7A6 SPRR2D SQSTM1 STAT2 TERF2 TIPIN TNF TNFRSF4 TP53 TRPC4AP UBB USE1 ZDHHC17
Column: pone.0123047.s004.xlsx-Table_S3_C5_BP_trt_5_-_trt_0-Unnamed_229
Caption: Romer Biological Process gene set analysis comparing 5 mg/kg morphine (trt5) to control (trt0).(XLSX)  Click here for additional data file

Genes (72): CIAO3 DERL1 EGFR EIF2B1 ELP1 EPAS1 FAF1 FASLG FCN2 FGFR3 FLNA FOXE1 FOXO4 GIPR GLP2R GRK1 GRM8 GSPT1 GTF3C4 HBS1L HCFC1 HCLS1 HDAC5 IKBIP IL12A IL12B IL7R ING2 INSL4 KAT8 LARGE2 LRPPRC LTB4R2 MADCAM1 MERTK MTF1 MYC MYO6 NHERF4 NLRP3 NME1 NR2E3 NRP2 NTF4 NUCLEOLIN NUSAP1 OBP2B PAWR PEX13 PIGO PIGT POLA1 PRDX4 PROK2 PSG8 RPS6KA4 SET SLC20A1 SLC27A2 SLC7A7 SPRR2E SRSF10 STAT3 TERF2IP TLE1 TNFSF13 TNP1 TP63 TRPS1 UBE2D1 USP33 ZIC1
Column: pone.0123047.s004.xlsx-Table_S3_C5_BP_trt_5_-_trt_0-Unnamed_230
Caption: Romer Biological Process gene set analysis comparing 5 mg/kg morphine (trt5) to control (trt0).(XLSX)  Click here for additional data file

Genes (71): DERL2 EGLN2 EIF2B2 EPC1 FASTK FCMR FKBP1A FLNA FOS FOXF1 FOXP3 GATB GIT1 GML GRM4 GTF2B GTF3C6 GUCA1A GYPC HCFC2 HDAC10 HDAC7 HPGD IKBKE IKBKG IL12B IL17A ILF2 ING4 KCNA1 KCNIP3 MAFB MAP1LC3A MAS1 METAP2 MXD4 MYCN MYOD1 NCK2 NEDD8 NME1 NME2 NRSN1 NTSR1 NUAK2 OGT PDF PEX14 PIGS PIGU POLD1 PRKAA1 PSEN1 PTAFR RPS6KA5 SF1 SLC27A5 SLC35B2 SLC7A9 SPRR2F SRSF12 SUB1 TERT TMSB4Y TP63 TP73 TRAF2 TSC1 UBE2N VCP ZNF675
Column: pone.0123047.s004.xlsx-Table_S3_C5_BP_trt_5_-_trt_0-Unnamed_231
Caption: Romer Biological Process gene set analysis comparing 5 mg/kg morphine (trt5) to control (trt0).(XLSX)  Click here for additional data file

Genes (69): DNAJC1 EGR1 EIF2B3 EPGN FAM3D FEZ1 FKBP8 FLVCR1 FOSB FOXF2 FRK GIT2 GNL3 GSN GTF2E1 GUCA1C HAND1 HCLS1 HDAC11 HDAC9 HPRT1 IL12A IL17A IL1A ILF3 INHBA KCNC4 KDM5A MAL MAP1S MC1R MEX3B MYC MYF5 MZF1 NCSTN NF1 NHERF1 NME2 NME3 NRTN NTSR2 OGT OPA1 OXSR1 PDGFA PEX16 PEX7 PIGT PIGV POLE PRKAA2 PSEN2 PTPRC SF3A1 SGK1 SLC27A6 SLC44A2 SPRR2G SSR1 SUPT3H TFAM TNF TPP1 TRAF6 TRAT1 TSPO UTF1 XRN2
Column: pone.0123047.s004.xlsx-Table_S3_C5_BP_trt_5_-_trt_0-Unnamed_232
Caption: Romer Biological Process gene set analysis comparing 5 mg/kg morphine (trt5) to control (trt0).(XLSX)  Click here for additional data file

Genes (70): DNM1 EGR4 EIF2B4 ERBB2 FAS FEZ2 FLNA FOLR1 FOSL1 FOXH1 FRZB GLI1 GNRH1 GTF2E2 GTPBP4 GUCA2B HAND2 HDAC10 HDAC6 HERPUD1 IL12B IL17A IL1A IL1B ING2 IRF1 KCND2 KDM5B MALT1 MAP3K11 MC2R MINK1 MYCN MYF6 NAA15 NF1 NFE2L1 NHERF2 NME3 NME5 NRXN1 OAT OPN1SW OPTN PDS5B PEX19 PFKFB1 PIGU PIGY PPM1G PRKACB PSENEN PTPRCAP RIDA SF3A2 SGK3 SMG1 SOCS1 SRD5A2 SSR2 SUPT4H1 TENT4A TGFB1 TNP1 TPPP TRAT1 TRIM27 UHMK1 XRCC6 YWHAH
Column: pone.0123047.s004.xlsx-Table_S3_C5_BP_trt_5_-_trt_0-Unnamed_233
Caption: Romer Biological Process gene set analysis comparing 5 mg/kg morphine (trt5) to control (trt0).(XLSX)  Click here for additional data file

Genes (70): DOCK1 EHF EIF2B5 ERCC2 FGFBP1 FIS1 FOLR2 FOSL2 FOXK2 FOXL2 FST GLI2 GPC4 GTF2F1 GUCA1B GUCY1A1 HBEGF HCFC1 HDAC2 HELLS HIF1A HS3ST3B1 IL17F IL1B IL2 IL20 ING4 IRF2 KCNIP1 KHDRBS1 MAP3K12 MAP3K7 MC3R MIPEP MYEF2 MYO6 NAA16 NFAM1 NKX6-1 NME5 NOL3 NRXN3 OPN4 PAFAH1B1 PCSK9 PEX26 PGF PIGV PIGZ PLCE1 PPP1R13B PRKAG1 PTEN PTX3 SF3A3 SIK1 SLU7 SMPD2 SOCS2 STAP1 SUN5 SUPT5H TINF2 TP63 TREM1 TRERF1 TSC1 UPF1 YAF2 ZFP36
Column: pone.0123047.s004.xlsx-Table_S3_C5_BP_trt_5_-_trt_0-Unnamed_234
Caption: Romer Biological Process gene set analysis comparing 5 mg/kg morphine (trt5) to control (trt0).(XLSX)  Click here for additional data file

Genes (69): DOP1A EI24 ELF3 ERCC3 FOLR3 FOSB FOSL2 FOXD3 FOXN1 FOXN3 FTH1 GLP1R GPNMB GTF2F2 GUCY1B1 HACD3 HCCS HCFC2 HDAC4 HIPK3 HMGB1 HS3ST5 IL1A IL2 IL22RA2 IL24 INHBA IRF3 KCNK3 KLF10 LARGE2 MAP4K1 MAP7 MC4R MKNK1 MYF5 MYOD1 NANOG NLRC3 NOL3 NOTCH2 NTF3 OMP ORM1 PDCD6 PDIA2 PEX3 PIGY PLG PLOD1 PMM2 PPP1R15A PRKCB PYDC1 SF3B3 SIK2 SMAD3 SMPD3 SOCS3 STARD3 SYCP1 TADA3 TIPIN TRAT1 TREM2 TRIM28 TSPYL2 UPF2 YWHAH
Column: pone.0123047.s004.xlsx-Table_S3_C5_BP_trt_5_-_trt_0-Unnamed_235
Caption: Romer Biological Process gene set analysis comparing 5 mg/kg morphine (trt5) to control (trt0).(XLSX)  Click here for additional data file

Genes (68): DOP1B EIF2B5 ELN ERCC6 FOXC1 FOXE1 FOXL2 FOXN3 FPR1 FURIN FXN GLP2R GPX1 GTF2H1 GUCY2D HCK HCLS1 HDAC5 HS3ST5 HS6ST1 IFNL1 IL2 IL24 IL2RA IRF2 IRF7 KCNMA1 KLF11 MAP4K2 MAPRE1 MC5R MKNK2 MYF6 MZF1 NCOA6 NLRC4 NOTCH2 NOTCH3 NPM1 NTNG1 OPA1 ORM2 PDCD7 PDIA3 PEX6 PIGZ PMM2 POFUT1 POU1F1 PPP1R9B PRKCD PTPRC RAC1 SFSWAP SIK3 SMAD4 SMPD4 SOCS6 STEAP2 SYCP3 TAF1L TLK1 TRIM22 TRIM27 TWIST1 UBB VANGL2 ZBTB38
Column: pone.0123047.s004.xlsx-Table_S3_C5_BP_trt_5_-_trt_0-Unnamed_236
Caption: Romer Biological Process gene set analysis comparing 5 mg/kg morphine (trt5) to control (trt0).(XLSX)  Click here for additional data file

Genes (69): DPH3 EIF5A EMCN EREG FOXD3 FOXF1 FOXO1 FXYD1 FYB1 GADD45A GLRA1 GTF2H4 GTPBP4 GUCY2F HCLS1 HDAC10 HDAC8 HFE HMGB2 HSD11B2 HUWE1 IL20 IL2RA IL2RB IL3 IRF4 IRF8 KCNMB1 KLF12 MAPT MBL2 MCHR1 MOB1B MYO6 NAA15 NDUFA13 NLRP2 NOTCH4 NPM1 NTNG2 NUAK2 OPA3 PABPC4 PDIA4 PDLIM1 PEX7 PIK3C2A PNPLA3 POMGNT1 POU3F2 PPP2R3B PRKCE PYDC1 RELA SH3BGR SMARCA5 SMG1 SOAT1 SOD1 STRADA TAC1 TAF6L TLK2 TSC1 TWIST2 UBE2D1 UBE2N VCP ZMIZ2
Column: pone.0123047.s004.xlsx-Table_S3_C5_BP_trt_5_-_trt_0-Unnamed_237
Caption: Romer Biological Process gene set analysis comparing 5 mg/kg morphine (trt5) to control (trt0).(XLSX)  Click here for additional data file

Genes (69): CILK1 DUSP16 ELANE EMD ERN1 FOXF2 FOXN3 FOXO3 FXYD3 FYN GAS1 GLRA2 GTF2I HAP1 HCLS1 HDAC2 HDAC4 HELLS HIF1A HNF4A HSD3B1 IL27 IL2RB IL3 IL31RA IRF7 IRF9 KCNMB2 KLF4 MARK1 MBP MLN MTMR3 MYOD1 NAA16 NEUROD2 NHERF4 NLRP3 NOX4 NUAK2 NUDT2 NUMBL OPN1LW PARP4 PEX1 PIK3R1 PKDREJ POMT1 PPARGC1A PPM1D PPP5C PRKCG RAB3GAP1 RIPK2 SIRT1 SNAPC5 SNRK SOAT2 SPRED1 STRADB TAC3 TARBP1 TNFSF13 TSPYL2 UBE2N UBP1 VIPR1 VPS45 ZNF423
Column: pone.0123047.s004.xlsx-Table_S3_C5_BP_trt_5_-_trt_0-Unnamed_238
Caption: Romer Biological Process gene set analysis comparing 5 mg/kg morphine (trt5) to control (trt0).(XLSX)  Click here for additional data file

Genes (68): DYNC1I1 ELF1 EMP1 ERN2 FOXH1 FOXO1 FOXO4 FXR1 FYB1 G3BP1 GAS7 GLRB GTF3A HCN2 HDAC4 HDAC5 HDGF HEXIM1 HNF1A HOXB13 HSD3B7 ICMT IL2RB IL3 IL4 IL5 IRF8 IVNS1ABP KCNMB3 KLF7 MARK4 MIA3 MLNR MTMR7 NANOG NCOA6 NEUROG1 NME1 NPPB NUDT2 NUP62 OPN1MW PCSK9 PEX10 PF4 PIP5K1A PPARGC1A PPAT PPIH PPP6C PRKCH PRKRA RAB3GAP2 RNASE6 SIRT4 SNRPD1 SOCS1 SOD1 SPRED2 STX16 TARBP2 TENM1 TNP1 TWIST1 UIMC1 UTF1 VTN XPO6
Column: pone.0123047.s004.xlsx-Table_S3_C5_BP_trt_5_-_trt_0-Unnamed_239
Caption: Romer Biological Process gene set analysis comparing 5 mg/kg morphine (trt5) to control (trt0).(XLSX)  Click here for additional data file

Genes (68): DRC4 EDNRA ELF4 EN1 ESRRG FOXK2 FOXO4 FOXP3 GABARAP GABBR1 GADD45A GNA12 GTF3C2 HCN4 HDAC5 HDAC7 HELLS HEXIM2 HNF4A HRH1 HSP90AA1 IGF1R IL3 IL4 IL6 ILK JAZF1 KCNMB4 KLF9 MAST1 MLF1 MS4A2 MYLIP NCBP1 NCOR1 NFATC1 NMUR1 NPR1 NUP62 OLFM1 OPA1 OPN1SW PDC PEX12 PIK3CB PITPNM3 PPOX PPP1R10 PRC1 PRG3 PRKCI RALBP1 RSAD2 SIRT5 SNRPD2 SPHK1 SQSTM1 SRP72 STX18 TBX10 TBX3 THAP12 TOP2A TWIST2 VDR WAS XPO7 XRCC6
Column: pone.0123047.s004.xlsx-Table_S3_C5_BP_trt_5_-_trt_0-Unnamed_240
Caption: Romer Biological Process gene set analysis comparing 5 mg/kg morphine (trt5) to control (trt0).(XLSX)  Click here for additional data file

Genes (67): EEA1 ELK1 ENC1 ETS1 FOXN1 FOXP3 FST GABBR2 GADD45B GATA2 GATAD2A GNA15 GTF3C4 HCRT HDAC8 HDAC9 HGS HIC1 HPRT1 HSP90AB1 HSP90B1 IGFBP3 IL4 IL6 IL7 ING4 JMJD1C KCNN1 KMT2A LANCL2 MFN2 MTNR1A MYLK NCOA6 NEUROD2 NFATC2 NMUR2 NR5A2 OPA1 OPHN1 OPN4 PAX7 PDE6B PEX13 PLA1A PLAU PPY PRG3 PRKCZ PRMT5 PRTN3 PTPRC RB1 S100A12 SKAP2 SPTLC1 SRC SRPK1 STX5 TBX19 TCFL5 TP53 UBP1 VHL XBP1 YAF2 YWHAH
Column: pone.0123047.s004.xlsx-Table_S3_C5_BP_trt_5_-_trt_0-Unnamed_241
Caption: Romer Biological Process gene set analysis comparing 5 mg/kg morphine (trt5) to control (trt0).(XLSX)  Click here for additional data file

Genes (67): EGFR ELL3 ELP1 ENG F2R FOXN3 FRK FURIN GADD45B GAS2 GBF1 GCK GNAI2 GTF3C6 HCRTR1 HELLS HESX1 HIF1A HOXC10 HPS4 HSPA1B HSPB1 IL6 IL7 ING4 ING5 JMY KCNN3 LDB1 MID1 MMP9 MTNR1B MYO3A NDUFA13 NEUROG1 NFATC3 NOD2 NRL OPRK1 OTX2 PAX7 PCBP4 PER1 PEX14 PLA2G15 PLAUR PRKD1 PRUNE2 PTEN PTGDS PTTG1IP RARS1 RBL1 S100A7 SLC7A6 SRPK1 SRPK2 ST3GAL6 STX7 TBX3 TEAD3 TP73 UIMC1 VPS72 YTHDF2 YWHAH ZDHHC17
Column: pone.0123047.s004.xlsx-Table_S3_C5_BP_trt_5_-_trt_0-Unnamed_242
Caption: Romer Biological Process gene set analysis comparing 5 mg/kg morphine (trt5) to control (trt0).(XLSX)  Click here for additional data file

Genes (67): EIF5A EP300 EPAS1 FADD FOXO1 FRZB GABPB2 GADD45G GC GCLC GNAI3 HAND1 HCRTR2 HEXIM1 HEY1 HIRA HPX HSPA1L HTR1A IDI1 IKBKE IL7 ING4 INHA INSR JUNB KCNQ2 LIMD1 MID1IP1 MNX1 MYOD1 NEUROD2 NF1 NFAT5 NFE2 NOSIP NRP1 OPRL1 P2RX5 PCBP4 PCSK9 PEX16 PF4 PLA2G2D PLD1 PRKD3 PTEN PTGES3 PTHLH PYCARD RBL2 RPL11 S100A8 SLC7A7 SRPK2 SRSF1 ST6GALNAC4 STAT1 SYNRG TCEAL1 TESK1 TPD52L1 VDR WWP1 ZAP70 ZBTB38 ZFYVE16
Column: pone.0123047.s004.xlsx-Table_S3_C5_BP_trt_5_-_trt_0-Unnamed_243
Caption: Romer Biological Process gene set analysis comparing 5 mg/kg morphine (trt5) to control (trt0).(XLSX)  Click here for additional data file

Genes (66): ELMO1 ELOC EPC1 EPGN FAF1 FOXO3 FST GALR1 GAPDHS GCK GDNF GNAQ HAND2 HEXIM2 HEY2 HIVEP3 HOMER1 HRH3 HSPA2 ICOSLG IGF2BP2 IL12A INHA INHBA IP6K3 JUND KCNQ3 LITAF MIPEP MR1 NAE1 NEUROG1 NFATC1 NFKB2 NMBR NPM1 NRP2 OPRM1 PAFAH1B1 PCSK9 PDCD5 PEX19 PGLYRP1 PLA2G2E PMAIP1 PRKG1 PTGS1 PTK2B PTPRC PYDC1 RGN RPL13 S100A9 SLC7A9 SRSF10 ST6GALNAC6 STAMBP STK10 TAMM41 TESK2 TREX2 VHL YAF2 ZEB1 ZFYVE9 ZMIZ2
Column: pone.0123047.s004.xlsx-Table_S3_C5_BP_trt_5_-_trt_0-Unnamed_244
Caption: Romer Biological Process gene set analysis comparing 5 mg/kg morphine (trt5) to control (trt0).(XLSX)  Click here for additional data file

Genes (65): ELOA ENSA EPGN EPHB1 FAS FOXO4 FTH1 GALR2 GATA1 GDNF GFI1B GHRL GNAS HCFC1 HIC1 HMGA1 HMGCR HOXB2 HSPA4L IFI6 IFITM1 IL10 IL17A INHBA IP6K2 IRAK2 KAT2A KCNQ5 LMX1B MIS12 MS4A1 NCSTN NFATC1 NFATC3 NFX1 NHERF1 NMUR1 NRTN OR1D2 P2RY11 PAFAH1B3 PDCD5 PDCD6 PEX26 PGLYRP2 PLA2G3 PNKP PRKG2 PTN PTS RAB14 RABGAP1 RGS3 RPL14 S1PR3 SRSF12 ST8SIA1 STAT1 STK11 TAP2 TFCP2L1 TSN VPS72 ZBTB16 ZNF423
Column: pone.0123047.s004.xlsx-Table_S3_C5_BP_trt_5_-_trt_0-Unnamed_245
Caption: Romer Biological Process gene set analysis comparing 5 mg/kg morphine (trt5) to control (trt0).(XLSX)  Click here for additional data file

Genes (65): EPHB2 EPN1 ERBB2 FASLG FOXP3 FURIN FYRD1 GALR3 GATA4 GGA1 GHRL GLI2 GNAZ HCFC2 HIF1A HMGA2 HNF1B HPRT1 HSPA6 IFRD2 IL12B IL2 IL20 IP6K2 IRAK3 JMY KAT5 KAT6A KIF1B LRRFIP1 MOAP1 MS4A2 NDUFS4 NFATC2 NFATC4 NFYA NHERF2 NMUR2 NRXN1 OR1D5 PAK1 PARD3 PDCD6 PDCD7 PEX3 PGLYRP3 PLA2G4B PPARG PRKX PTPRC PYCR1 RAB26 RACGAP1 RGS4 RPL15 SCG2 SRSF5 ST8SIA3 STAT2 STK16 TCF12 TGFB1 TSPYL2 WWP1 ZBTB32
Column: pone.0123047.s004.xlsx-Table_S3_C5_BP_trt_5_-_trt_0-Unnamed_246
Caption: Romer Biological Process gene set analysis comparing 5 mg/kg morphine (trt5) to control (trt0).(XLSX)  Click here for additional data file

Paper: PMC4386824 (part 28 of 41)
